Paper: PMC9911890
Source: Rummagene, which extracts columns of genes from supplementary tables. Genes are given as human symbols even where the study used another organism, and not in the table's order.

Column: fonc-13-1107484.nxml--Checkpoint
Caption: step we also investigated phenotypical changes concerning exhaustion, activation, and co-stimulatory surface markers ( **Table 1**)  Summary of all surface markers analyzed on CD4+ and CD8+ T cells after stimulation for 48 h and 96 hCD27CD28CD137CD154CD226GITRICOSOX40
Genes (6): CD244, TIGIT, CD274, ENTPD1, CTLA4, BTLA

Column: fonc-13-1107484.nxml--Costimulatory
Genes (8): CD40LG, CD27, TNFRSF18, CD226, TNFRSF4, ICOS, TNFRSF9, CD28
